Source: Rummagene, which extracts columns of genes from supplementary tables. Genes are given as human symbols even where the study used another organism, and not in the table's order.

Genes (85): BAG3, ABCA1, AKR1C3, ATP1B3, ATM, ACVR2B, AIM2, CCDC9B, ABL1, BBX, AIFM3, C4A, AGTRAP, EPCIP, ARAP1, CASP4, AUP1, BCL2L1, CARD6, C1QA, ACSL1, AGFG2, BRAT1, ARHGAP4, C3, AATF, AKAP8L, BHLHE41, ASXL1, ADORA2A, C7, ABCB7, APPL2, BANP, BCL2, ANKFY1, BOC, ATF1, CC2D1A, CASKIN2, AK4, BMPR1A, ARHGEF40, PAXX, BCL6, ARHGAP29, ARHGAP9, SRARP, ANTXR2, ABTB2, AR, ATOH8, ARPC1B, CASP7, ANAPC16, ANXA2, BRD4, ACACB, ABCA7, AJUBA, CARS2, EMSY, C1QTNF5, BCL6B, ABHD4, CADM1, ACSF2, BST2, C19orf25, C19orf44, ANG, ATP11C, ARHGEF26, JAML, ACKR1, AKR1C1, CACFD1, AAMDC, ANKRD35, ACAN, AKR1C2, BNIPL, ANXA5, BRWD3, B4GALT1
Column: 12035_2018_1036_MOESM1_ESM.docx-1-UP-regulated_AD-genes
Caption: Eight public microarray datasets (GSE**1**)  (DOCX 21409 kb)

Genes (84): CYB561A3, DCAF12, CYP1B1, DDR2, CPSF1, CHDH, CTDSP1, CLEC18A, CNNM3, CCDC117, CCDC9, CTBP2, DBI, CCDC120, CLN3, CCNT1, CDK13, CXCR4, CDH23, CMTM3, DAAM1, CFLAR, COL18A1, CXCL1, CDC25B, CNOT6, DDX39A, CD151, DNAJC1, CD34, CD93, DEK, CIC, COL8A1, CYP2R1, CYP39A1, CEP350, CSRNP1, CNST, DNHD1, CD59, CDC42EP4, CRB2, CEBPB, DHCR7, CFD, DLC1, CWF19L2, CHD1, CGNL1, CLIC1, DNM2, CNOT2, DDAH2, CLCN7, DDX23, CCDC102A, CDKN1A, DCN, CERT1, CHST12, CEP135, CDK2AP1, CLDN5, DLG5, CSK, CRB1, CCDC149, CCDC88B, COLGALT1, DAPP1, CCL2, CTSD, CTRL, CRABP1, DCLRE1C, CCRL2, CDK2AP2, CYFIP1, CYBA, CCR1, CPM, COL6A2, DDIT4L
Column: 12035_2018_1036_MOESM1_ESM.docx-1-UP-regulated_AD-genes_1
Caption: Eight public microarray datasets (GSE**1**)  (DOCX 21409 kb)

Genes (84): GPR4, EMX2, FMO2, FGL2, GIMAP8, ENGASE, FZD7, EDC3, EPB41L5, FAM181A, FBLN1, FAT1, DTX2, NIBAN2, DOK1, FYN, FANCE, EFNA1, FRAT2, EIF4EBP1, EYA2, FLNA, GOLIM4, FCGBP, GATA2, FOXC1, ELF1, GIMAP5, FOXO1, F11R, FYCO1, FBXL7, GPRC5C, DTYMK, GDF15, MINDY1, FAM167B, DUSP1, GJA4, FBXO17, GCC1, GNA13, DTX3L, GAREM2, ELK1, GCK, GATAD2A, GKAP1, ERAP2, GAS1, RACK1, FURIN, FAM89A, DPP9, TEPSIN, DSE, GJA1, FKBP14, GEM, GNAI2, FLII, FERMT3, EPHA2, GLI2, EFCAB14, FBH1, DOCK6, EML3, FGFR4, ESAM, FAM43A, GADD45G, FBRS, GALM, FZD9, FOXN3, GPER1, EP300, FBXO2, FOXJ1, EVA1B, DRAM1, EGLN2, ENTREP1
Column: 12035_2018_1036_MOESM1_ESM.docx-1-UP-regulated_AD-genes_2
Caption: Eight public microarray datasets (GSE**1**)  (DOCX 21409 kb)

Genes (85): INPP5D, IRF3, HYI, GTF3C5, KRT19, IST1, ISG20, ITGB5, KLKB1, HSD3B7, LAMB2, LAMA2, HDGF, ISYNA1, IL3RA, LCAT, IRF7, ARHGAP45, KIF1C, GYG2, IFRD2, LEAP2, LDLR, HEXD, HYAL1, IRAK1, LAT2, LAPTM5, KLHL17, KLF6, HYAL2, HDAC4, ITPR3, JDP2, HOMER3, INPPL1, KCNJ10, ITGA5, LIFR, KRT18, HIGD1B, ITPR2, HSD17B7, HAP1, IL17RB, KCNJ16, HNRNPUL1, HDAC7, HSD17B13, PLAAT2, HSPB2, HP1BP3, HP, LAMA5, IRF2BPL, HSF1, GSDMD, KDM6A, LDLRAD3, LEMD2, HAVCR2, HVCN1, IL17RA, GRN, GRAMD2B, ID3, ICAM2, H2BC5, KAT6A, H2BC21, ILK, HLX, HSD11B2, KLHL21, HMOX1, IRF1, IL4R, H1-2, IGF2BP2, KLF2, IER3, KDM5C, LHFPL2, LAMC1, GPSM3
Column: 12035_2018_1036_MOESM1_ESM.docx-1-UP-regulated_AD-genes_3
Caption: Eight public microarray datasets (GSE**1**)  (DOCX 21409 kb)

Genes (81): LOXL2, MORC2, MKNK2, MTRF1, LRR1, LYN, MFNG, MICALL2, LZTR1, MXD4, NCF4, MAPKAPK2, LIN9, LRRC37A, MYBPH, NFIA, N4BP1, NEXN, LMNA, MSRB3, MYH9, N4BP2, LRP10, LYAR, NFIC, MCM5, NCOA3, MECOM, MYL12A, NEK4, NCAPD2, MSX1, NEO1, LILRB3, NFAT5, MPZL2, NHLRC2, MTFP1, LIMK2, MRPS6, MAML1, MLXIP, LTBR, LSMEM1, MOGAT1, MMRN2, NFATC1, MS4A7, MRAS, MTMR3, MAP3K3, MOB3C, COXFA4L2, MAFF, MBD3, MGAT1, LYL1, TMT1B, NACC2, LTBP2, MORC4, MEGF10, LILRA5, MUC1, MPST, MYO1F, NFATC3, MOB3A, MAP3K5, MYD88, MCM3, MVP, LMAN2L, NGLY1, MAPK4, LPIN1, MAF1, NFKB1, MCL1, MTA2, NFKBIZ
Column: 12035_2018_1036_MOESM1_ESM.docx-1-UP-regulated_AD-genes_4
Caption: Eight public microarray datasets (GSE**1**)  (DOCX 21409 kb)

Genes (84): PRKD3, POMT2, PLAGL2, PGAM2, PCED1A, PSD2, NPRL3, PIK3CG, PKN2, POU2F2, NXPE2, PPM1D, PTTG1IP, PLEKHM1, PNISR, POLR2F, PIGM, PACSIN2, PARVG, PTBP1, PRCP, RAD54L2, PFKFB3, PRKD2, PNPT1, NRIP2, PDGFRB, TENT4B, OGFRL1, POLG, PTCHD1, OR2H2, RAB27A, PHF2, RASEF, POLD1, PCF11, ORAI3, POLR2M, PDZK1, PAFAH1B3, OSM, PPP4R1, PODN, PXDC1, PHB1, PTH1R, NXN, PLEKHO2, OLAH, NT5DC2, PDIA4, PDPN, PPP1R16A, RAB29, PIAS4, PALD1, PSMB8, PRELP, PHF10, PLCD3, PSD4, PAX6, NINJ1, PBX3, PRR14, PCOLCE, PLOD1, NPNT, POGK, PLCD1, NPFF, NKX3-1, RAMP3, PNP, POLH, PIM1, PTAR1, OGN, RAB3IL1, PHGDH, P4HA2, P2RX7, NXT1
Column: 12035_2018_1036_MOESM1_ESM.docx-1-UP-regulated_AD-genes_5
Caption: Eight public microarray datasets (GSE**1**)  (DOCX 21409 kb)

Genes (85): SLC38A2, SLC43A3, SLC26A1, S100A4, SLC25A1, SALL1, SLC52A3, SERTAD1, RBM6, ENTR1, RHOC, SERPINH1, RNASE3, RGCC, SERPINF2, S100A10, SERPINB6, RASSF1, SASH1, RIN2, SLC1A3, SLC12A9, REEP4, RBM48, SLC12A4, RGS3, SLC18B1, RELA, RNF152, SIPA1, SCIN, RPS6KA5, SCRIB, RUFY1, SAMD1, RBM47, SIX5, SLC13A4, RUNX3, SLC15A3, RBCK1, RFX4, SLC6A12, RFTN2, RSAD1, REXO4, SLC22A6, RASL12, RPS6KB1, RCC1, RERE, SAMD11, SEC11A, RBM4, RHOJ, SLC22A23, RFX2, SERPINA1, SLC39A12, RGL2, RUNX1, RRP1, SIRT7, SLC3A2, SLC39A11, RIC8B, SH3TC1, RBBP6, SEC61A1, SLC12A7, RXRA, SERBP1, SELENOO, RHBDF1, RP2, RNPEPL1, SLC1A5, SEMA3F, SIRT1, RPN2, SLC39A1, SERF2, RBM14, SLC5A3, RBM15B
Column: 12035_2018_1036_MOESM1_ESM.docx-1-UP-regulated_AD-genes_6
Caption: Eight public microarray datasets (GSE**1**)  (DOCX 21409 kb)

Genes (84): TEAD2, SYTL1, SQSTM1, STAB1, TBX3, SMG6, SLC7A7, STARD10, SMAD1, TIAL1, TNFRSF1B, TNFRSF1A, PEDS1, ST6GALNAC2, SLPI, STAG2, SMTN, TMEM120A, TNFRSF6B, TCF3, TCF7, TBL1X, TMBIM1, SMAD5, TMEM156, TEAD4, SPHK1, TMEM109, SOX12, TGFBI, SYNGR2, STAT5B, TGIF2, STARD7, SMOX, SYTL4, TNFAIP8, TMEM106A, SNX33, STK38, TAF4, SMG5, TMX1, SPR, TCF7L1, SRGAP1, STK11, SRSF4, SRRT, TIMP1, SMO, STARD8, SOWAHC, TNFRSF12A, SPARC, TMEM216, STON1, TK1, STX10, SLC7A9, SOX9, TEP1, TIMELESS, STXBP4, TAP1, TFPI, TMEM119, SORBS1, SPAG9, SQOR, SMAD4, TES, STARD3, TCIRG1, TBX6, SMARCC1, DENND2B, TNFRSF10B, TNFRSF11B, TBC1D2B, TCAP, TGFBR3, STXBP2, TLR5
Column: 12035_2018_1036_MOESM1_ESM.docx-1-UP-regulated_AD-genes_7
Caption: Eight public microarray datasets (GSE**1**)  (DOCX 21409 kb)

Genes (67): TPD52L1, ZNF219, VEGFB, ZDHHC18, ZNRF3, ZNF565, TRIP10, ZC2HC1C, ZNF561, ZBTB40, WDR6, ZHX1, WWOX, ZNF672, ZFP36, ZC3H12A, ZNF175, TNIP1, ZNF646, TP53INP1, VTI1A, ZNFX1, VMO1, ZNF587, ZNF573, TUBD1, ZFHX3, UXT, USP3, ZNF600, TPM2, ZNF768, ZNF524, TTC38, ZNF217, WDFY2, YAP1, TPRA1, ZBTB5, VAMP8, UIMC1, VEZF1, UBTD1, ZNF692, WNK1, ZNF438, RO60, XKR8, TRIM8, UCK1, TREM2, YBX1, USF2, ZNF234, YTHDF1, VNN2, ZNF395, TNXB, WDR81, TRIM38, TNPO1, UBALD2, ZC3H11A, TUBB6, ZNF358, ZNF785, VAT1
Column: 12035_2018_1036_MOESM1_ESM.docx-1-UP-regulated_AD-genes_8
Caption: Eight public microarray datasets (GSE**1**)  (DOCX 21409 kb)

Genes (84): ACTG1, AZIN2, ATP1A3, ANXA6, AMIGO2, ACLY, AP1AR, AKAP6, AP2A2, ADCK1, ATP5MF, ATP5IF1, ARHGDIA, ANKRD39, BABAM2, AUNIP, ATP1A1, ALDOA, ACOT4, AREL1, ACSL6, BCL2L2, ASIC2, APP, ALG14, ATF7IP2, ACTR6, BFSP1, ATR, BCKDHB, BDH1, ALOX12B, AGAP2, ACAD9, APEX1, ADCYAP1, ATP5PO, AUH, ASB2, B3GNT4, ATRN, ANKS1B, ATP5MC1, APBB3, ATP6V1G1, B3GALT2, ALKBH6, AIG1, ARNT2, ABR, ANAPC10, AP3B2, AMDHD2, BEND5, BASP1, ALDH5A1, ACSL4, BLCAP, BPHL, ARC, ANKRD29, ATP1B1, AIMP2, GPRASP3, ANAPC15, ACRV1, ARHGAP44, ATP6V0C, BNIP3, ARF1, AHI1, ACTN2, ABCE1, ATP6V1H, AK5, ANKRD13C, B9D1, B3GALT6, ADO, BRD9, ACBD6, ABCA5, ADK, ATP6V1F
Column: 12035_2018_1036_MOESM1_ESM.docx-1-DOWN-regulated_AD-genes
Caption: Eight public microarray datasets (GSE**1**)  (DOCX 21409 kb)

Genes (82): CACNB1, CHSY3, COX4I1, TEDC2, CLBA1, CHCHD3, C17orf58, COX6A1, CFAP36, TMEM268, COL9A3, COX7A2L, CPNE4, CACNA2D3, CRY2, CLCC1, CNIH3, CNTNAP1, COQ3, CAMLG, CCT6B, CCIN, CIDEC, CDK14, COX7B, NKAPD1, COG1, CARTPT, CFAP263, HPF1, CCNB1, CELF6, BSCL2, MYG1, CPNE7, DNAAF19, CELF5, CPNE5, CD2BP2, CHMP4B, CLUL1, CENPF, CD8A, WASHC3, CDC27, CCDC106, CBLN2, CKMT1B, CHCHD7, ATP5MJ, CALM2, CITED1, CHP1, CDKN3, CDC123, CLTC, C18orf21, CIRBP, CSMD1, CES4A, CHLSN, COX7A2, CFAP46, CREG2, C1QTNF9, COPS7A, CFAP184, COX15, CHRM1, SPMIP6, DRC2, COX6B1, RMP64, CLEC4G, C17orf75, CFC1, VMA22, CLTA, COX18, COX16, COQ4, CEP83
Column: 12035_2018_1036_MOESM1_ESM.docx-1-DOWN-regulated_AD-genes_1
Caption: Eight public microarray datasets (GSE**1**)  (DOCX 21409 kb)

Genes (85): DLEU7, CTH, DNAJC27, EPS15, ENY2, EIF4A2, DYNC2LI1, EBP, CWF19L1, DYNLT3, DTD1, DCLK1, DPCD, DRD5, DPP8, EPB41L4B, DYNLL1, ELOVL6, DPY19L2, EGR4, CTSV, DMKN, EIF1B, EID2B, ELOVL4, CUL3, ERCC2, DUSP4, CYB561D2, EPCAM, ENPP5, DNM3, DZIP3, EIF3K, DDX24, DUSP11, DGUOK, EAPP, DUS4L, DYNC1H1, DTNB, DRG1, DDX28, DZANK1, DUSP2, EIF1AX, DLGAP2, DPP6, EFCAB6, EMC4, DPH2, DIRAS1, DNAL4, CYP2C8, CTC1, EEF1E1, EMC7, DHRS11, DET1, CYTH2, ELMO1, EXOSC6, ELAVL4, DIRAS2, EHD3, SLC49A4, DUS2, CYP4X1, EPB41L3, DNM1, DOLK, DDA1, CTNNBIP1, DCHS2, DHDDS, DCTN6, CSTF2T, EXOC8, DMRTC1, DPYS, GSDME, DOC2A, CYP2E1, DOP1A, DIRAS3
Column: 12035_2018_1036_MOESM1_ESM.docx-1-DOWN-regulated_AD-genes_2
Caption: Eight public microarray datasets (GSE**1**)  (DOCX 21409 kb)

Genes (84): EXOSC9, HAGH, GABBR1, FGGY, QTMAN, FHIP1B, GALNT14, FBXO9, HSBP1, GAP43, FBXL22, GPLD1, GPI, HARS1, FBXL16, GPRASP1, FECH, GP1BB, FANCF, GNL3, HRH1, FASTKD3, SACK1H, GPN2, PRXL2B, FAM216A, GOLT1A, GAPDH, F8, GARNL3, FUNDC1, HSD11B1L, HBA1, HOMER2, FH, GAD2, FAM3C, HMGN2, HDDC3, GPRASP2, FXYD6, GLDC, GPR22, HIVEP1, HK1, HNRNPH2, HAS1, FAM133A, RTL8C, GOLGA8A, FAM81A, GOLT1B, FABP6, GTF2H3, GPR61, FIG4, GALE, GREM2, GMPR2, GFM1, HIGD1A, GOT2, FBXL14, FBXL2, HOPX, FBXO27, EXTL1, GATB, FRMD4A, HECTD2, GLS, FAM13C, GABRA1, FBXO3, GRM8, FN3KRP, HMGB3, HACL1, HBD, HEY1, FAM163A, GSS, FKBP3, GABRG2
Column: 12035_2018_1036_MOESM1_ESM.docx-1-DOWN-regulated_AD-genes_3
Caption: Eight public microarray datasets (GSE**1**)  (DOCX 21409 kb)

Genes (80): IPCEF1, KRT222, KCNB2, JAKMIP1, KIN, HSD17B8, KIF21A, LETMD1, KIAA1217, RELCH, KLK7, LRRC20, KRT17, INSM2, MARCKSL1, LANCL1, M6PR, JADE1, MANSC1, IMP3, HSPB3, LCMT1, KALRN, MAPK6, MBOAT2, MANBAL, INTU, LRTOMT, LRP11, LARGE1, PLPPR1, MAEL, INA, LIPC, LYRM1, MAD2L1, IGFBPL1, KLHDC9, KRT5, ITPA, ISCU, KCNJ4, LONRF2, KIF17, INHA, ITIH4, LBH, KLHL26, LYRM9, LXN, MAP7D2, IMP4, IFT52, LRFN5, MAGEE1, LAPTM4B, IMMP1L, KIAA0319, KHDRBS1, KCNQ3, KCNIP4, KLHL35, IMMP2L, MAP10, KIF24, KCTD13, LMO4, LDOC1, IFT25, MAK16, LIN7B, IMMT, MAGI3, KCNN2, LGALS8, IFT27, KTI12, HSPBP1, LZTS1, ELAPOR1
Column: 12035_2018_1036_MOESM1_ESM.docx-1-DOWN-regulated_AD-genes_4
Caption: Eight public microarray datasets (GSE**1**)  (DOCX 21409 kb)

Genes (84): MTR, MEAF6, NOS2, MRPL54, MYB, NAT16, NGRN, MRPL40, MRPL24, MTX2, NOVA1, MPL, MIEF2, NRN1, NIT1, NAP1L2, MRAP2, MYOZ3, NECAB1, NKD2, NDUFV1, NOXA1, NRCAM, NT5DC3, MRPL2, NAPB, MRPL16, MKX, MOCS2, MTMR9, NDUFS5, NALCN, MYO18B, NOMO1, MORF4L2, NDUFA1, NAP1L5, NEU1, NKAIN2, NRBP2, MNAT1, NOL4L, MRPL32, NT5E, NDRG4, MECR, NIPSNAP3B, MTCH1, NLRP3, NARS1, ME2, NDUFB1, MSANTD3, MTHFD1, MYL5, MYH10, NEFM, MPO, MEMO1, NEFL, MPV17, NFS1, NOMO2, NPB, MRPS22, MRPS35, METTL22, MRPS18A, MESP1, NDUFB8, MRPS25, NEUROD6, MPI, NDUFA7, MPP1, MROH7, MCM4, NAP1L3, NIF3L1, MCEE, NPM2, MCCC2, MRPL20, MKRN2
Column: 12035_2018_1036_MOESM1_ESM.docx-1-DOWN-regulated_AD-genes_5
Caption: Eight public microarray datasets (GSE**1**)  (DOCX 21409 kb)

Genes (84): PACSIN1, PRMT9, OPN3, PCYOX1L, PSMA3, PFDN1, PIAS2, PAQR9, PEBP1, PMS2, POMP, PGAP3, PIGZ, PRDX2, OCA2, NTPCR, PREP, NUAK1, PNMA6A, PKNOX2, POLR3F, PDHA1, PPOX, PKD2L1, PDHB, OSBPL10, PEX19, NUDT11, NUP42, NYAP1, PDCD2L, OCM2, PCSK2, PPIH, PEX16, OGFOD3, PRKAG1, POLR2K, OPALIN, NTMT1, PEX3, PDZD11, NUDT6, POLR3B, PSMB4, PHYHIP, PPME1, PIGB, PRPF4, P2RX2, PRDM2, PDE6D, PRR16, PSEN2, PRSS35, PCCB, PJA2, PPDPF, PNMA2, PRR4, OCIAD1, PORCN, PLBD2, PNMA5, PPP3CA, PSMD10, NUDT18, OSBPL1A, OAT, PARP2, PIH1D2, ORC3, PIK3R4, PPP2R2B, PEX7, PITHD1, PRC1, PAM, NUDT2, PPL, PRSS16, PCSK1, POP4, PMS1
Column: 12035_2018_1036_MOESM1_ESM.docx-1-DOWN-regulated_AD-genes_6
Caption: Eight public microarray datasets (GSE**1**)  (DOCX 21409 kb)

Genes (84): SIDT1, SIPA1L2, SNRPD1, RBFOX2, RAP1GAP, SERINC1, SNRNP25, RIMS3, RUFY3, ROBO1, SLC25A33, RUNDC1, RIMKLA, RTCA, RRAGA, RALYL, PYCR3, RBM45, SEC61G, RAB39B, RAB6C, RIIAD1, REPS1, RTN3, RAB40B, RANBP1, SLC25A26, SCHIP1, SNRPB2, SLC10A4, SH3RF1, SLC25A5, PSMG3, SDAD1, R3HDM2, RAPGEFL1, SLC67A1, SEC61A2, SLC25A25, SATB2, RAB3B, RBMX, RSPH1, SIRT3, RNASEH2B, SH3GL2, SMS, SLC9A6, PYCR2, PTGFRN, SMYD2, RWDD2A, RPAIN, RTN4IP1, SLC22A17, RERG, RTBDN, SETD9, SEC16B, RPA2, RBFOX1, RABEPK, PTH2R, RAPGEF4, RNMT, SEZ6L2, RPL15, PSMD12, ROPN1L, SNCA, RPS6KL1, SIRT5, PSMD14, QPCT, RIMS2, SLC12A5, SLC39A9, RMI2, RXFP1, RHEB, SMAP2, SLC39A3, RHOBTB2, SCFD2
Column: 12035_2018_1036_MOESM1_ESM.docx-1-DOWN-regulated_AD-genes_7
Caption: Eight public microarray datasets (GSE**1**)  (DOCX 21409 kb)

Genes (84): SPTSSB, SV2B, SNX8, TM2D1, ZNRD2, TRAM1L1, SYP, TMEM151A, SYTL2, TAF9, STXBP1, SPRYD3, THYN1, TMEM141, SPRY4, TLK1, SNX4, TMEM178A, TARBP1, CDC50A, TMLHE, TIMM8B, SRSF3, SPHKAP, SNX10, TBP, STAMBPL1, STMN3, TMEM130, TMED4, TNNI3K, TM6SF1, STK39, TPRG1L, SRP19, SPCS1, SUSD4, SYBU, SRSF8, TAF9B, SRM, SORCS3, SRSF7, SYT13, STX12, TLN2, TCEAL4, SYT5, SURF2, TCEA2, TFB2M, TOX4, TIMM8A, SULT4A1, SPRED2, TOX2, STAR, SPON2, TMEFF2, TBC1D22A, TRAPPC1, SV2A, TMEM169, DYNLT5, TMEM50A, SPAG7, THOC3, TM7SF2, TIGD7, SPATA7, TERF2IP, TRAP1, SPINT2, TBCC, TRAPPC11, STARD3NL, SPRED1, SPRYD7, SYNCRIP, TCEAL2, TMX3, STAT4, SPATS2L, SNX24
Column: 12035_2018_1036_MOESM1_ESM.docx-1-DOWN-regulated_AD-genes_8
Caption: Eight public microarray datasets (GSE**1**)  (DOCX 21409 kb)

Genes (79): ZSCAN5A, ZBBX, TRIM54, WNT10B, SKIC8, TRHDE, USP11, UBE2V1, TTPAL, YEATS4, TSPAN13, TUB, YTHDF2, TRMT10C, UQCR10, TTYH1, ZKSCAN3, TTC3, ZNF85, WDR54, U2AF1L4, ZCCHC7, UGP2, TUBG2, UQCC1, TUBA1C, VPS4B, YAE1, YWHAB, ATP5MK, IFT70A, TSR2, WIF1, UQCRQ, TUBA1B, ZNF534, UBQLN2, ZNF236, TYRP1, GFUS, WBP4, WDR47, WBP2, TRIM45, ZFPL1, VWC2, WASF1, WDR7, VBP1, UBC, VAMP2, TRAPPC13, ZNF706, YWHAG, TRIM37, TSPYL4, TRAPPC2L, TRAPPC6A, UNC79, GET1, VSTM2L, TRPC1, VRK1, ZSCAN1, TRIM9, XK, UBLCP1, ZNF529, TSPAN7, ZNF233, TRMT61B, ZFP64, UBXN8, ZNF25, TRIM48, VDAC2, ZNF334, TRUB1, ZSCAN18
Column: 12035_2018_1036_MOESM1_ESM.docx-1-DOWN-regulated_AD-genes_9
Caption: Eight public microarray datasets (GSE**1**)  (DOCX 21409 kb)

Paper: PMC6208860
